Paper: PMC10795461 (part 1 of 2)
Source: Rummagene, which extracts columns of genes from supplementary tables. Genes are given as human symbols even where the study used another organism, and not in the table's order.

Column: 12905_2024_2881_MOESM1_ESM.xlsx-TableS1-Unnamed_1
Genes (2026): CTSC, HNRNPH3, ADGRG1, FLNA, TXNL1, C3, PALD1, AHCY, RRAS, RBM4, SF3B1, TMPO, NAT10, HDAC2, NSDHL, ARL6IP5, SLC12A6, ABCF1, SNAP23, PRPS1, RPS6KA3, XRCC6, RPS10, ZC3HAV1, TAGLN2, CLCN4, SKIC2, APP, CTNNA1, ELP1, ARFIP1, SLC1A5, PTPN2, NUP43, PXDN, ATP6V0A1, IGSF8, ECH1, HNRNPF, BPNT2, XRCC5, FDPS, XRN2, FAF1, SLC2A12, HNRNPU, IQGAP3, ARL6IP1, PTTG1IP, PSMB7, DNAAF5, RAB3D, TSNAX, TOMM70, HCFC1, AP2B1, ATP7A, STX7, CPNE8, PSMC5, PRKAG2, CKB, VCL, PLIN3, WARS1, VPS28, SH3BP4, FRMD8, SRGAP2, ADSL, CLDND1, DDB1, PLXNB1, CD58, NASP, RAP2A, CA2, CAVIN1, TENM3, MPI, ARPC4-TTLL3, TYK2, PATL1, F11R, HMGA2, DRG1, HTATSF1, HLA-A, PTPRS, EPB41, VTN, PARVA, RPL24, STK10, HEBP1, APEH, CCT3, CPSF1, PDCD6IP, CD46, PRKCSH, EPHX1, SLC39A6, PGM2L1, NIPSNAP1, EIF4B, GNPDA1, H2AC8, PVR, YBX3, GNA13, G6PD, DEPDC1B, LTF, TGM2, GALE, HMBS, GDI1, LGALS3, CA12, CD151, YES1, SLC3A2, EPHB3, UBE2O, TNFRSF11B, ASAH1, TRIP6, SRI, EEF1D, ILKAP, MGRN1, EIF3G, ARHGAP1, PPP2R5C, CCT7, WDR4, PXN, AP3D1, ANXA3, SEC23IP, MAT2A, SCRN2, VPS37B, STX3, SH3GLB1, ANGPTL2, TOM1L2, LDLR, LAMB2, URB1, STAU1, PECAM1, PPP1CB, LAMC1, TMOD2, PLD1, EML4, CS, PGM3, RAB12, DPP3, PRSS8, SLC4A7, PSAP, FAS, MUC16, RCN1, ABCC5, RFC5, ZC3HAV1L, FASN, SLC25A3, ASMTL, KIF3A, TMEM87A, COPG1, SLC35B2, PLXND1, TSPAN6, FERMT3, STX12, AKR1C1, VTI1A, TUBB6, RPS3A, CC2D1B, SPINT2, TXNDC5, FGD4, EHD1, NPC1, FERMT2, FAM3C, GMPR2, PFKL, CP, LIG1, DAAM1, DYNC1LI1, EXOC3, TXNRD1, VPS35, XPO1, PROCR, RDH11, GALNT3, AP1M2, IMPDH2, IDH1, EIF6, RPL17-C18orf32, SRSF1, STIP1, PSMB6, MCM6, ALDOA, GOSR1, AGTRAP, CNOT1, PARP4, PLXNB2, GSPT2, NAP1L1, LTA4H, LRRC8D, PTGES2, MVD, HNRNPA3, FAH, RABGAP1, COL18A1, PLSCR1, LMAN2, DBNL, PKM, ILK, DNAJB11, PSMA1, NPR1, CDC50A, EVA1B, DIP2B, CALM1, LYPLA1, UBTD1, MYL6, DDOST, UGGT1, TCIRG1, ALDH9A1, FEN1, TUBB1, ACBD3, PEBP1, TMPRSS4, PGM5, TSHR, TPM2, NAT1, CAPZB, KRT2, RPS18, GPI, ANXA1, STOML2, FBXL20, MOB1A, VASP, TPCN1, RHBDF1, SAR1A, LMNB1, MISP, PANX1, IPO7, RAB1B, QPRT, AQP5, AP3B1, H4C13, PRPF8, PROM1, SEC23B, VAMP3, MAPK3, CDK9, ALDH16A1, ACAA2, PAK2, UBA6, KIAA0319L, LRBA, POR, CCS, GSDME, NAA10, CSK, SRP72, VAMP7, EIF4A1, ITGB8, EXOC4, RAP1GDS1, PSMD6, HSPA1B, PLXNA1, VANGL1, ATP6V1E1, ARPC1A, GDPD5, DDX4, DYNC1LI2, AGL, SPP1, PSMC1, EPCAM, DDX5, NUCB2, TBCB, LRRC8E, RPS7, CD44, ADAM10, PAICS, RANBP2, TIMM50, SMC3, ENPP4, EIF3C, BASP1, MAN2B1, SNTB1, SLC7A1, P2RY2, CLNS1A, ERP29, ELMO3, UPK3BL1, PSMA6, FH, POTEI, RPL27A, KRT19, NT5C, MYH9, WDR33, TM9SF4, SLC39A9, RPL5, PELP1, PA2G4, ALPL, RANBP3, STX8, DSTN, MCM2, SUPT5H, PRDX2, IPO11, HNRNPR, TNFAIP2, SERPINH1, ARSB, ACTR10, ACE2, PDIA5, FNBP1L, TBC1D10B, ZDHHC18, EXOC8, VTI1B, RPL13A, YBX1, PTP4A2, WDR48, PTPRG, TNFRSF10A, RAC3, FGFR1, LAMP1, LARS1, BAIAP2L1, NCSTN, LYPLA2, SDF4, L1CAM, MEST, PARVB, TPM4, RPL27, HSPA4L, CSNK1G1, RFFL, HNRNPH1, TUBB3, RAN, PRDX1, TMBIM1, PEF1, ETF1, EEF1E1, EIF3K, TOMM40, MAN1B1, RAD50, PTRH2, FUCA2, ABCC4, CD200, VPS36, TMEM237, COMT, NAPA, CTSH, KRT77, NMT1, LY75, LYN, THRAP3, ADAM15, PTGR2, RBM12, DDX19A, PAK4, ARHGDIB, PI4KA, HNRNPM, PRMT5, MYL12B, CHMP2A, KIF13A, CALU, SURF4, ACACA, USP5, RPS25, VWA1, RAB9A, CRISPLD1, RAB10, C6orf163, NID2, ADRM1, NUDT5, DDX6, MYH14, EIF5A, PPP1CC, PRPF6, CD9, TP53RK, HP1BP3, YKT6, SLC7A5, SLC7A11, NEO1, FAM234A, TUBA4A, SLC1A4, TMEM33, DNAJC7, RNF103-CHMP3, HDAC3, CTNNB1, EFR3A, MCAM, RRAGA, FLNB, POLR1C, EEF1G, AARS1, RAB22A, H4C12, RTRAF, NCALD, UQCRC2, ITGA6, PKP4, METAP2, TPD52L2, ATP1A1, CDC42BPB, H4C4, EIF3B, GOT1, STAT1, ATP8B1, LASP1, PSMD14, CDK4, DNAJB1, GNAI1, KDELR2, TANC1, CNN2, SERPINC1, ACSS2, ARHGEF7, PALM, NUP205, LIN7C, AK1, SFPQ, OSBP, G3BP2, RAE1, TGOLN2, CPD, PLS3, RALA, ROCK2, DTYMK, KRT8, ACAT2, CLU, ATP7B, ARVCF, FLNC, AGK, FBXO17, GBA1, HS2ST1, NDRG3, CTPS1, ARF5, GET3, ITM2C, CHMP2B, GGH, RAB14, ATP1B3, RAB32, NPM1, FBL, SMARCA5, GNPNAT1, YIF1B, GRHPR, NHLRC2, HLA-C, AHSA1, CTSD, NCS1, APMAP, HNRNPA0, EIF3A, HEG1, RALGAPB, SCYL2, PSMB1, DBN1, CYRIB, TSPAN14, PDIA4, RICTOR, ADK, OSTF1, FCGRT, NPR3, YIPF2, TJP2, CCDC50, ENPP1, TCAF1, ADCY6, CCT2, ATIC, MAP2K2, SORD, BUB3, LGR4, AGRN, COPE, MAPRE1, RPS9, PABPC4, CAPNS1, CD47, HRAS, KPNA2, PLPP3, PSMD3, FZD7, ILF2, RPA1, NUMB, CCT5, KRT9, UBE2K, RPS3, SEC22B, ITIH2, SRPRB, H4C9, MARK2, SLC12A5, RAB11B, LMAN1, GOLIM4, HSPD1, GOLM1, MAPK1, GNAS, DYNC1H1, SNX9, CLIC5, YWHAE, CNDP2, RTN4, NOP58, SART3, HK1, PPM1B, GRTP1, AIMP1, ERBB4, CDH1, UBA2, H2AC18, MPP7, H1-2, LUC7L, TSPAN15, CLIC4, COL4A2, SLC46A1, ATP6V0A2, DDX3X, CDH6, STXBP3, RPL18A, PARP1, EEF1B2, RPS2, MAP4, SRSF3, ATP11C, UBE2V1, BAG6, DHX9, AFDN, RHOB, SLC25A6, RUVBL1, SGPL1, RIC8A, HMGCS1, GSN, RPLP2, SMC4, RSU1, MVP, SRGAP1, TTYH3, CTTN, ADGRL3, WDR77, CNNM4, SERINC1, RPS4X, ATP2B2, ATP1B1, UGDH, PPT1, SPTAN1, SNRPB, SMN2, AP1M1, CDK3, PKP3, SLC19A1, MACROH2A2, CXADR, TRAF4, AKR1B1, PRDX4, PSMD2, PARK7, UXS1, ABI2, RALY, PPP2R1B, GAA, SLC38A1, NIBAN2, RAB25, GJA1, NOMO2, ADAM9, SCARB1, SMS, CAPRIN1, H1-10, CLDN1, CTDSP1, ACP1, ZYX, LDHA, ITGB3, ATP11A, FARP1, SPAST, PSMB3, PACSIN2, RBBP7, CYFIP2, EPB41L3, CBX5, SCARB2, ERLIN1, ATP6V0D1, STAM2, MSN, PDLIM1, LGALS3BP, RAP2B, HADH, CARHSP1, CTBP1, DCXR, PTPRJ, MET, ITM2B, NDUFS2, VDAC3, IFNGR1, UPK1B, IPO4, RNH1, NOTCH1, CPNE1, LRPPRC, RSL1D1, DDX39B, HSPA8, GSTO1, HBD, ANTXR1, NUDC, ROR1, CSDE1, SNAP25, PSMD12, GNB2, MITD1, EIF2S2, SNX1, CLTB, P4HB, PICALM, ACVR1B, STX6, ITGB1, RPS15, ABI1, RANBP1, ACTBL2, ZDHHC13, THOC1, H1-4, AP1B1, COLEC12, ARRDC1, ANK1, RAB5C, HMOX2, MYO1D, TM9SF3, CRIP2, NUMBL, SSR4, WASHC4, RAB8A, SPECC1, CASK, TRA2B, SLC7A8, SEC24B, GOLGA5, FLVCR1, TMEM117, CFL1, PDLIM5, GAPDH, RPL23A, PTPRA, ATP5F1B, SERBP1, TGFBR2, GART, PLBD2, POTEE, NSF, GCLM, SF3B2, PAFAH1B2, DPYSL2, HMGB2, NAE1, CYB5B, PPP2R2A, ISYNA1, FNTA, PKN2, IL1RAP, MATR3, BABAM1, ABHD17B, H1-1, BMPR2, PITPNA, GPX4, PABPC1, ITGB4, RPL18, AK2, MYBBP1A, ARAP1, UPF1, MYOF, RAB33B, RPL8, KRT18, TEP1, LAD1, VPS4A, ACOT1, PHACTR4, ESD, NHERF1, TUFM, MDH2, HSPB1, ADH5, NT5DC1, SRC, VPS25, RPL10A, SEC24C, DPP4, FLII, ARHGEF16, MACROH2A1, IARS1, TOP1, SHISA2, EIF3M, AKT1, GNAQ, APOE, TES, KIFBP, SCRIB, GNB4, DYNC1I2, TSPAN9, CLCN5, KDM1A, TCEA1, ESRP1, PRKCB, CSRP1, LPP, DDR1, DNAJC5, MDH1, EFTUD2, PDCD4, RFC3, IST1, CTBP2, PYGB, MDP1, CHP1, TMED4, PSMA5, ITGA5, PSPC1, KRT6B, DNAJC13, SNX27, RUVBL2, MSH2, RAB18, ARHGEF39, PGM1, TRAPPC3, ARHGDIA, GLS, LRP1, TMEM192, ESYT2, KRAS, FARSB, PLXNA4, PRKAR2A, RAB5B, CHD4, MTAP, SORL1, EZR, CD63, UBB, BSG, ACP2, RP2, RAB23, PSMA7, ARF1, VPS26A, PSME1, SEC24A, SPPL2A, MMS19, MARCKS, H1-3, H2AC19, PTGR1, HSP90B1, VAC14, RPL4, BLVRA, CLDN6, TLN2, NPTN, UBXN1, UMPS, HOMER3, RTCA, EIF5, ENO2, POLR2B, ITGA2, EPHA1, EIF3D, TOM1L1, MBNL1, WDR1, YWHAZ, CUL4A, WDR18, KPNA1, DDX46, TUBA1C, H4C15, F3, HSP90AA1, RAB5A, PPA1, PI4K2A, VDAC1, TARS1, RAC1, PYGL, KHDRBS1, RPL7, HUWE1, PRKRA, SBDS, STUB1, ARPC5L, TMEM9, BZW2, ADSS2, TNFRSF10B, RCC2, LIMA1, RAC2, QSOX2, ATP13A3, PDHA1, CD24, SHMT2, FGFBP1, GLT8D1, ERBIN, APPL2, PTGFRN, SSB, UBE2Z, SLC39A10, MCOLN1, ERBB2, ENAH, RPS13, SEC16A, CD99, GPRC5A, IGF1R, TPP1, BZW1, ITGA3, ADCY9, COPA, TPBG, EPPK1, ACTN4, PTBP1, ADGRL2, ARPC1B, KIF13B, RHPN2, RAI14, MMP10, CUL2, GRK6, CNKSR3, SPTBN1, TMOD3, PAFAH1B1, H2BC21, CLN3, CRK, IPO9, APH1A, GNL1, UBA1, ACTN1, ALDH3B1, RPS17, SLCO4A1, NARS1, RGS20, PCYT2, FKBP4, HYOU1, CLDN4, COPB1, ADGRE5, CD82, U2AF2, COPS6, DCTPP1, SCAMP3, SRSF4, WDR11, RPS14, COASY, NXN, ANXA2, ERP44, GPC4, TMED10, H1-0, OTUB1, ALDH7A1, H3C13, JAG1, EPRS1, LDHB, STK24, DOCK1, CCDC25, STAT3, STON2, ANXA5, SMARCC1, CSNK1D, PTPN23, PNPLA1, ACTC1, SUCLG2, NCEH1, OSGEP, KARS1, SLC1A3, EPB41L2, ERGIC1, DDX47, SHTN1, DENR, DDX1, SPRYD7, TOMM22, RPL28, RAB34, PLCB3, RPL13, TRIP10, UBTD2, PCBP1, CORO1C, TMED2, NHERF2, PHB2, SCAMP2, EXOC2, PPFIBP1, DTX3L, VAPA, TACSTD2, CALR, IFITM3, ACOT7, UNC45A, ITGB5, PIK3R1, ME1, CPNE2, CDV3, PSMC2, EIF4G1, TJP1, NAPG, EEFSEC, TUBG1, H2BC13, IQGAP2, KTN1, RPS5, KIF23, GNAI3, PNN, INPP5A, KRT10, TBCD, TUBGCP2, CDC50B, PEDS1-UBE2V1, RAB1A, HNRNPD, GMPS, HEXA, SORCS2, SNAP29, RPL19, EMG1, PPL, HCK, FSCN1, STX10, CRYZ, PPAT, RPL17, SLC12A7, G3BP1, ARPC4, PHGDH, TM9SF2, ERGIC2, PNP, PHB1, TCP1, HBA2, GPS1, ACTB, THOP1, LANCL2, USO1, ANP32A, GSTM3, IDE, MARK3, SHMT1, RHOF, CDH2, NSFL1C, ARL15, PRKCA, ACTR1A, NEDD4L, DNM1L, MYO1C, USP46, VIM, HSPA1A, DCBLD2, TUBB4B, HM13, GALNT2, RPL26L1, SULT1A1, PSMD4, LSS, KIDINS220, RANGAP1, RHEB, PFAS, GMDS, HSPA5, EPHB2, APOB, PSMB4, CSNK1G3, TTLL12, ATP2B1, RAB21, CD81, CCDC175, PSMC3, KLC1, DAG1, TRPC6, FBLN1, SERPINB1, EXOC1, PRKAA1, PM20D2, PPIA, PLCD3, SPAG1, TSLIG3A, FTH1, ABCC1, ATP2B4, SNRPA, PITPNB, FAM171A1, RPL10L, NCKAP1, SHOC2, CLIC1, ANXA11, SF3A3, CHORDC1, GID8, INSR, SPTLC1, CTNND1, PPM1G, ENTPD2, MAP4K4, RRAGC, AKT2, DHX36, EXOC6B, TBCE, SRSF9, UBE4A, CKAP4, MLEC, RTCB, RAP2C, CAPZA1, SSRP1, TRHDE, SLC39A14, H4C1, PTK7, GCN1, SYMPK, CHMP1A, UTRN, NUCKS1, AIDA, CPM, SLC26A2, IGF2R, CHMP4A, PRKACB, COBLL1, HPRT1, PRKDC, DDX19B, RAB6B, DUSP3, EXOC7, HSPH1, ARL1, PSMA3, SRSF6, MMP15, GMPPB, CYFIP1, VPS4B, SOD1, HDLBP, GNS, SLTM, ASNS, ALDH1A1, DPP7, SLC16A3, ACLY, PUM3, PTP4A1, ZDHHC5, BTN2A1, STX4, ARPC3, CACYBP, SUGT1, RACK1, GLG1, WASHC5, CLTC, GBF1, SF3A2, CYTH2, CBX3, RPS11, PTPRC, H4C16, GLO1, TMEM94, MYH10, GPNMB, CAD, MFGE8, LNPEP, SRM, TCOF1, AHNAK2, PFKP, SCCPDH, CLDN3, HNRNPUL2, CALM2, NAPRT, H4C5, RAD23B, PDXK, B4GALT7, SCIN, CHMP6, FKBP15, RTKN, MCM3, PODXL, EPHA4, COPS5, SLC4A2, H4C3, EIF4E, NCAPD2, CAPZA2, OPA1, B3GAT3, UBA5, KYAT3, MYADM, SMARCC2, HSD17B4, PELI2, CALM3, PSAT1, CRYM, SLK, ESYT1, PHLDA1, ATP2C1, IGSF3, TUBB4A, BAIAP2, PCMT1, XPO7, SYNGR2, GSK3B, SLC12A9, NOTCH2, CANT1, SMN1, RPN1, ICAM1, SLC2A1, RPS24, COL12A1, NAGK, SKP1, TSN, AHCYL1, SLC16A10, CEP55, PPP2R1A, FARSA, SYPL1, GIPC1, CKMT1B, CD276, GNA11, LRRC1, RAB11FIP1, BRIX1, CAND1, BCAP31, PTPRK, CHMP3, JUP, TMEM87B, KIAA2013, DDAH2, CTH, ATP6AP1, EEF1A2, PPIB, UCHL1, SRA1, ARL3, H4C2, ANXA4, NUP88, EGFR, YWHAG, ITCH, PSMD1, NUMA1, THBS1, PCBP2, COPS3, A2M, PLEC, LAMA5, TTC7A, SLC12A4, ACTR1B, B4GALT5, HAT1, UCHL5, SNTB2, MMP14, HEXB, SHPK, CHMP1B, PURA, PSMG2, MSLN, GSS, XPO5, APEX1, RECQL, CDCP1, ARPC2, AP2M1, KIF5B, HYAL2, TALDO1, TTN, CHMP5, ARHGAP8, LAMP2, TWF2, MCM7, PALS1, CLINT1, IGF2BP2, HDGF, DLG1, H3C14, NIT2, ATP6V1D, SORT1, NPEPPS, PSMC4, MTMR10, HNRNPA2B1, KHSRP, SLC8A1, ATL3, BROX, PDCD2L, MTOR, DHX15, SAE1, VAPB, ITGAV, GALNT7, RPN2, KCTD21, ABCE1, NECTIN2, STX16, LLGL2, ATP6V1C1, HSPG2, VPS26B, PSMD7, LRRC57, FUBP1, CSE1L, MGST2, MVB12B, EIF5B, ANPEP, VBP1, CARMIL1, PDIA6, MYO18A, CCT4, C4B, PRKACA, FUT8, PPID, DNPEP, SAP18, TSPAN4, RAB8B, TKFC, OCLN, EHD4, AKR7A2, RAB2B, DDAH1, HARS1, GANAB, SMPDL3B, MPST, RPL10, SPR, CNN3, PAPSS1, ILF3, ARL8A, PPP3CA, SMC2, EPS8L2, SNX5, SLC9A1, PPP6C, PDIA3, APLP2, RPL11, EIF2S1, SLC16A1, CLCN3, NAMPT, SH3GL1, SNX2, RCC1, ST13, LRRC59, SNX3, SLC38A2, PRKCI, SKIC8, EXOC5, TRPM4, TOLLIP, LRRC8A, EGFL7, GPD1L, PIK3C2A, GRB2, YWHAH, M6PR, MAN1A2, FUS, NME1, TNPO3, COPS4, DCTN2, CAPN2, TUBB2A, TARDBP, PSMD11, UBR4, CAPN5, SLC25A5, C5orf15, MST1R, FZD2, TAOK1, RAB7A, B4GALT1, RAB2A, PARD6B, HBA1, TMEM43, KRT1, CAT, HTRA1, AIMP2, KIRREL1, GPC6, PCNA, EPS8L1, DDX21, CAMK2D, UGP2, EPB41L5, PLAA, SKIC3, NT5C2, H1-5, CKAP5, CFL2, POLR2A, NUCLEOLIN, MCM4, PAFAH1B3, GYS1, BLK, CDK5, NUCB1, SMC1A, TLN1, CD2AP, DNAJC2, SLC29A1, OXSR1, MINK1, MVK, HADHA, AASDHPPT, SRSF2, SLC39A4, PLS1, PREP, MELTF, WDR82, YARS1, SLC20A2, LRRC8C, MAPK8, GEMIN5, MRI1, RRS1, PGRMC1, GJC1, CSTF3, SRP68, PPP1CA, PELI1, TMEM100, ERLIN2, SYNCRIP, HNRNPA1, NUDT21, TIPRL, MPZL1, TPM3, RPL12, SNX6, LAMB1, TPI1, VPS37C, CORO1B, SDCBP, SPTBN2, COPS8, RAB3B, CYB5R3, PSMA2, NIBAN1, UBQLN2, CFAP298, CUL1, NAGA, ANO6, VAT1, SRSF7, SPRY1, ASL, ATP6V1A, SRRM2, ADAR, NANS, PTPRF, BST2, RBMX, KRT7, ALCAM, RAB43, LMNB2, IMPA2, RYR1, CCNY, RPS6KA1, YWHAQ, GFPT1, AHNAK, SNX18, FAM120A, JAK1, EIF4A3, AKR1A1, ATP6V1B2, CPVL, COPS2, SMARCB1, CAP1, PATJ, DIAPH1, VPS29, MAPK9, EPB41L1, AP2A1, CDC42, PRDX5, HACD3, GTF2I, DNAJA2, CSPG5, HSD17B12, BAG2, SLC34A2, RBBP4, H4C14, FN1, MCTS1, SCAMP1, PTPN11, DEK, MAVS, MAP2K1, HSPA2, PPP1R7, FLOT2, LMNA, SEC23A, CACNA2D1, BCAM, VARS1, ADA, VPS45, ANXA7, GBE1, SCAMP4, TOP2B, CLDN5, CDK1, PMVK, UGCG, USP14, MYO1B, KLRG2, HMGA1, YWHAB, SRRT, CAPG, ARF6, AP1G1, PSMD10, IQGAP1, PIP5K1A, ACTL6A, EIF4A2, TMED9, MAP2K4, GLA, AP2A2, RAB6A, ADD1, PACSIN3, STXBP6, LY75-CD302, H4C8, PRCP, NF1, DNAJC8, SLC44A1, TFRC, TMEM109, UEVLD, ALDH18A1, U2SURP, TMED5, GRID1, SLC4A11, OGFR, TUBB2B, TPM1, SLC30A1, FAM171A2, CSNK1A1, CC2D1A, CAB39, CCT6A, IPO5, LMCD1, MTHFD1, SNRPB2, SDHA, PCYOX1, SYNE2, RPL3, ATP2A2, ANKFY1, EEF1A1, ACO1, USP7, GOLGB1, PPP2CA, HNRNPC, CAV1, MINDY2, PRKAR1A, GPR107, GSR, TRIM28, ALDOC, MBLAC2, IDH2, CAPN1, PGK1, HNRNPAB, CD109, XPR1, SEC31A, EXTL2, XPNPEP1, DNAJC9, VTA1, ACTR3, GOLM2, PLD3, GLRX3, ATP5PO, EPHA2, HSP90AB1, SNRNP70, PPA2, TPP2, MMP1, ENO1, AP3M1, RACGAP1, PFKM, VPS51, BLMH, RAP1B, PSMA4, PARP9, TWF1, ARF4, BIN1, ANAPC5, WASF2, CBR1, DNAJA1, PSMG1, RPS8, RAP1A, DARS1, ATP5F1A, STMN1, SPON1, COPB2, DSG2, RPS6, RNPEP, HNRNPL, ABCB6, SET, KPNB1, EEF2, BPNT1, HMGB1, DLG3, CNNM3, SMARCE1, C9, H4C6, NIF3L1, ZDHHC20, SGTA, LANCL1, RDX, RAB4A, CCAR2, LRRC47, HSPA9, DNM2, PRKAG1, LOC102724560, GNAI2, ST14, ASS1, DERA, HGS, SERPINB6, CSNK2A2, SFT2D2, PGD, STX2, HADHB, TUBA1A, TRIOBP, SFN, SQSTM1, TKT, SRP54, CELF1, DCPH1, RARS1, NDRG1, YIPF6, GSTP1, ERMP1, PIP4K2C, DIP2C, SLC26A6, NAA15, CDC37, SUPT16H, H2AZ2, FMNL2, ECPAS, RELL1, ATP6V1H, C4A, RPS27A, GLMN, LRATD2, NCAM1, CNP, CLTA, MCM5, PIP4P1, RPS16, TNPO1, MAGED2, SLC44A2, PRPF31, SLC7A2, EDIL3, RPLP0, STOM, LAP3, EIF2S3, H2AC4, SLC6A6, PSMD5, USP9X, SAR1B, TNIK, UBQLN1, ACSL3, RPL7A, EIF3E, MARCKSL1, UROD, PRDX6, DOCK7, GSTM2, MVB12A, STAM, SUSD2, DNASE1L1, ANXA6, CRKL, SND1, GMPPA, RHOA, HSD17B10, NRAS, NQO1, CLTRN, CARS1, CMPK1, PSMB5, LSR, SMAD5, SNRNP200, NHSL3, CYRIA, KLHL14, HNRNPDL, RAB13, GDA, PEPD, NONO, SEMA3C, GGT1, CKMT1A, MAN2A1, PLEK, EIF3I, DSP, LAMTOR1, ACSL4, CBS, DDX17, HNRNPK, CPNE3, MTA2, EEA1, PGLS, CYTH3, POLR2H, MTREX, PSPH, GFUS, ATRN, VDAC2, PSMD13, RRM1, TSG101, RHOC, VCP, H4C11, SF3B3, APRT, FLOT1, ECE1, RAB35, PRPF19, VMA22, EHD3, ADAM17, BAG5, ATP9A, PGAM1, H3C15, PIP4K2A, PDCD6, STK26, ATL2, PSMB2, TRIP13, GLUD1, SLC12A2, HSPA4, TPMT, XPOT, OLA1, NFKB2, TMEM165, TMEM63B, SF3A1, RHOG, CWF19L1, TRIM25, RPL15, TTC7B, FKBP3, CUL4B, CHMP4B, PPM1A, IGF2BP3, ACTR2, SLC6A9, MYO1E, BAIAP2L2, EHBP1L1, GNB1

Column: 12905_2024_2881_MOESM2_ESM.xlsx-TableS2-TableS2_2727_prognosis-related_genes_in_OC_identified_by_univariate_Cox_regression_analysis
Genes (1572): ATP5ME, VPS29, RPS12, UGT8, ME1, CHRAC1, TLL1, SYDE1, TMEM181, ZNF335, CXCR4, FATE1, ZER1, AMMECR1, CYBRD1, EPS8, HIF1AN, CMTM5, TOM1L2, TPCN2, RPL3, GRWD1, HS6ST3, PTGER3, UBE3B, KRT78, PIK3C2G, ETV7, KIZ, CD93, PACSIN3, LTV1, POLDIP3, ACAD10, FLII, BLOC1S1, ITPR3, EXOC6B, ZBED6, PLPPR3, ARHGEF17, GPR27, KAT7, SPTBN2, FOSL2, PCDHA7, SRGAP2B, RAI1, MIDEAS, PDP1, C17orf113, EZH1, MITF, FLG2, MRPL55, AAK1, MYO5A, AGAP1, JKAMP, ACSM1, LTO1, C6orf120, SNRPA1, LINGO3, CWC15, ELMO3, SNCA, PRR5, PPL, BRPF1, CT45A1, SMAD7, CLDN10, GAL3ST2, TIPE3, ZNF106, KIAA0319L, NDNF, DHRS7, PXN, RB1, AHRR, INPPL1, APPL2, ISG20, HOXA13, PIEZO1, LYVE1, TAF13, ANKRD33B, ALKBH4, SEPTIN1, MINK1, PAK1IP1, RELL2, SULT4A1, C1orf115, SSBP1, ZFYVE1, CXorf65, MYH2, PFKL, EIF3D, FBP2, SERPINB1, DDX27, SYNPO, ARHGAP23, BICDL2, ACOT13, PTRH1, GRK2, CIMIP2B, SLAMF1, CYRIA, GPS1, NTN5, APC2, STK39, ZBTB16, SCAMP1, TBP, SPINK13, IL32, B4GALT7, AXDND1, GSK3B, SMARCE1, ZNF79, ELF3, SLC1A6, HINT2, KLHL21, VWF, LTA, ELP1, CNNM4, JMY, REM2, BEX3, TFEB, CABP4, SEC24C, ITFG2, TEP1, LMO4, PIR, TACSTD2, PINK1, C1orf87, TTC7A, TRMT112, FCGBP, HPCAL4, SHKBP1, SNX30, PMVK, TLCD3B, MAP2K3, H2AC4, HOXA6, CCDC142, LAMP2, TRPV4, CLPSL2, RNF175, GNPTAB, LAX1, TSC22D4, CCNDBP1, SLC12A9, SH3KBP1, HSP90AB1, ELN, NAA38, DCP2, KIFC3, CDK19, PTGES3, EGR1, C17orf100, ERBB2, RPAP1, IFI6, IL1B, ZNF165, IGFBP1, MOG, NCS1, PFN3, CERCAM, MPHOSPH6, TP53BP1, CDA, GMPPA, DPP7, HERPUD2, RASAL1, SELENOH, AGFG1, NBEAL1, PCDHB10, CCDC188, UBE2L6, IFNB1, EIF4E3, SULT1A2, PHF12, GPR146, RHPN2, SOCS5, TRAT1, FXYD5, SH3RF1, ZDHHC19, CEACAM1, ZDHHC9, GPAT2, STX18, YAE1, TXNIP, TRAF3IP2, OPHN1, GFPT2, MIF, NXT2, PCDHB13, CYP4F22, SIRT2, HAL, ACY3, NEK5, DNAJC5, JRK, SUCLA2, BRAF, NDUFV2, CCDC159, SASH1, PEX3, THY1, NLRP4, MYO9A, LRRC4B, CRB2, TSTD3P, KIF26A, SPEN, GOLM2, SBF1, TSEN54, CCL5, VKORC1L1, TNNT2, MGAM, GALNT10, DLEU7, TTBK2, ZNF487, CCDC9B, MFN2, MED31, FCRL5, SOX30, IFI27L1, FOXP2, CDADC1, HEATR5B, COA4, CCNH, RAB7B, METAP1D, ELK3, BCL2L11, KIAA0319, GRAMD1A, CACNG6, CBLC, PCDHAC2, GZMB, GHDC, GMNN, D2HGDH, UNC5B, PPP1R13L, KCNA3, ATP1B2, DLG5, KCNE2, AHDC1, UST, CCDC28A, ZNF221, LDLR, NPFFR2, ALDH1A2, CDC42BPG, IRGQ, IER5L, RASSF8, RLF, AIM2, SLC12A7, AHNAK2, CPLX1, RANBP9, PTH1R, USP35, AADAC, CASP5, C19orf25, HSPA2, STAC2, CLUH, NDUFB4, DHX29, CDC14B, RUNX1, BTLA, UTP20, TDP2, ABTB1, GOLGB1, CTSS, MAP7D1, HSD17B2, TRIP6, COPS7A, ITSN1, CCDC80, HIVEP2, UBE2T, SETDB2, OAZ3, LY6D, DNAJC4, HMCN2, C2CD5, COL8A2, ZFP57, ONECUT1, PDCD1LG2, EFNA5, POFUT2, CCDC116, GNLY, PPP1R3C, TMEM145, GLUL, DNM3, CNTNAP1, LNX2, RAB42, SAA2-SAA4, DACT3, CACTIN, MCUR1, NRG4, IL18RAP, MAN1C1, EGFLAM, RELB, PEX5, SLX9, SSH3, ANP32D, ITPR1, PTK6, CD27, TRIL, FAM110A, COL16A1, LUZP1, UBD, AKAP12, SPSB1, PCDHB6, GIT2, HLA-DOB, SLC2A7, ARAP1, STARD9, ARHGAP6, PPP3CA, TBX20, MEOX2, MRPS15, APMAP, ANO6, KANK3, CDKL5, PLEKHH3, FRAT1, DGLUCY, LPIN3, ZNF429, CD2, MADCAM1, MTMR1, TYW1B, ZNF638, FBXO24, HADHA, TRIM38, NYX, ADAD2, SCNN1A, ERVMER34-1, RALGAPB, ORMDL1, BICD2, TXK, CNTNAP4, RARS2, CLEC5A, CDSN, LRRC32, NUAK1, TEAD1, WFDC12, CYP8B1, FGF13, NBPF14, APOL6, ILDR2, STAT4, PLPP3, CMC1, CSTA, KLF16, IGSF21, KRT4, TREM2, RIPK4, CD40LG, PNPLA5, PLAAT2, CERK, PLEKHN1, CCR7, HECTD1, LRRC7, PLEKHG3, SMIM10, CR1L, MYO18A, HLA-F, MMP17, SLC4A11, STX1A, MOV10, CLEC16A, IL7R, BLTP1, ARID1B, TMEM134, NTSR1, CTNS, ZSCAN1, FAM53C, LRRC19, TMEM14B, PGAP3, LOC102724023, CAAP1, CLPS, TLX2, FNDC3A, RBAK, METTL21C, PLA2G2C, PXDN, HPS1, BAIAP2, NDUFA5, PDE4A, IGF2, TAF9B, DUOXA2, NDST2, MRC2, P2RX6, SIK3, PCNX3, EEF1E1, UBE2G2, RPLP0, RNF216, ZFYVE28, PLA2G15, VSX1, POLR1A, DDR2, DELE1, REPS1, PCDHB12, CEP120, WDR4, MEA1, CEBPD, PPIP5K1, PLXNA1, IDO1, RNPEPL1, PCBP1, EIF3G, RETREG3, LAYN, OSBPL5, ARHGDIG, S100A2, BRD1, ACACB, CTDSP1, TAB1, PTPN2, PPFIA1, HSD17B11, PSMA2, KDM3A, SYAP1, ARVCF, ETS2, GPC3, CCL18, TEKT2, RIN2, DDRGK1, TP53BP2, CTIF, PCNX1, SPTAN1, ABCA13, SFRP1, NTF4, FBXO17, GRID2IP, MYBPC1, TNS4, PLCH1, BTN1A1, MCEMP1, MAVS, ILK, ADAM8, GGN, DISP2, HDDC3, WARS1, RPL23, GPHRB, PI4K2B, CAB39L, AARSD1, CYP2U1, LRP1, RPL7, ZNF385C, NDUFB6, CXCR5, NFAT5, CWC25, MS4A1, FMN1, ATG9A, CRHR1, MYC, NUGGC, ANO7, TPT1, RHOB, CDK5, ANKZF1, PLEKHM2, EIF4G3, STX12, WTAP, EGFL6, TRIM8, PGLYRP2, SPCS2, MFSD12, KMT2B, PPIG, H2AC17, SMIM10L1, NDST1, SLAMF6, PBX2, DTX1, GADD45B, NAV1, PCDHGB3, ZSWIM4, KLK10, SNX9, PHRF1, MT-CO2, DPY30, JAK1, GABRG1, PRKD2, GSTZ1, OGA, KAT6A, ITPKC, APOLD1, KLF10, ARMH3, TLDC2, ZNF316, GPAT4, EMC9, EXOSC4, PIANP, PRDX5, LRTM2, CCDC9, FAM133A, ADORA1, ACOT11, PHACTR3, STARD13, SPMIP9, LRFN1, PLEK2, TSHZ3, ULBP1, CYP4F3, CRY2, ANKMY1, CCDC160, DXO, ATP1A3, NNAT, SHMT2, TZMP1, GPC1, HS3ST3A1, MCM3AP, HOXD9, MRPS31, EPB41L1, EPHA8, GLRX, DMWD, PLIN2, NT5DC3, TBC1D2, HEXIM2, RPS2, PCNT, SNX19, VHL, FOXP3, RHNO1, ELL, PTPN1, C2CD2, FCRL2, WNT9A, VPS39, AWAT1, IFNG, VASP, GIGYF1, BET1L, WNK1, CD48, SCNM1, ACE2, SSH1, PSMA4, MAP1A, CTSW, RLN2, ITPRIP, PRDM2, NR1D1, ATP11A, STIMATE-MUSTN1, FBXL18, ZNF81, RIMBP2, PER1, GGCX, PALM2AKAP2, TPGS2, PIP4P1, DCUN1D5, MXRA8, FHIP1A, ART5, ANGPT4, HCAR2, KRT6C, FBXO6, CD38, YEATS4, IFI35, SLC7A11, STAU2, FZD3, CD3G, ZNF608, ZNF609, NDUFS5, PDE7B, SRMS, ABCC8, IL2RG, TNFAIP1, FNIP1, NKPD1, SCN8A, LRP10, SH2D4B, CST4, DAAM2, RUSC2, TCF20, CYP2F1, GJB1, SCN1B, PIP4K2B, PLEKHM3, SHF, TULP4, EOMES, CHKA, DSCC1, KCTD11, LYAR, KIAA1614, MTCL2, TUBG2, PABPC3, TXNDC17, TSNAX, CD8A, CYB5D1, CD80, TEC, TMEM258, ATOH7, GCC1, BCAS2, CASTOR2, PLA2G2D, BCL2L2, NR2F1, TCHH, ASB6, PFDN6, VNN1, LSM2, SMU1, TOR1B, TMEM254, NKD1, SBNO2, MRLN, SUSD2, HGD, PKP3, MYPN, CT45A10, TNS3, LMTK2, CCL8, SUFU, CXCL13, STAC, DUOX1, IGFL1, MORC2, BCAT1, KLRC2, LRRC17, SMUG1, PTCD2, SRRM3, TSPAN7, SON, ECE1, PODNL1, STXBP1, PDE2A, NEURL4, NPIPA1, PLSCR2, TOP1MT, HMGN5, ERC1, SLC46A2, NUFIP1, BMAL1, GALNT9, N4BP3, PTCD1, TMCO6, HSPE1, PYGM, ICAM5, WWP1, CHD9, HMSD, VWA8, PARD3, MET, ANKRD39, SARM1, LEPR, ATAD3B, HDAC5, NOVA2, ITGA10, TNFSF13B, TMEM120A, ZSCAN29, IDUA, PAFAH2, ARHGEF26, SPOCK2, DNAJA1, FA2H, DERL2, SIX4, HSPB7, ZNF148, PEX11B, ARHGAP20, KRT13, ADAMTS1, GALNT7, TBC1D20, PRDX4, KDF1, NDRG3, GATA5, MUC21, ST6GALNAC4, MVK, TM9SF3, GRB7, WFDC5, SNRPD1, CACNA1C, SYT7, CDC20B, CSPG5, HDAC10, IGFLR1, TXLNA, NEK6, SKI, TPRKB, TSC22D1, USP14, TBC1D5, FLNC, WNT5B, ZBED11, CUX1, SLC12A1, SAGE1, TCEAL9, TMEM151A, KRT7, EPHA4, EPHB6, CCDC3, CSNK1G3, TSLIG3C, EIF1AX, RTL8A, NLGN4X, FCRL3, CRLF1, PSME1, RXRA, STK11IP, HRH3, DYNLT4, VSTM2L, DHFR2, DAGLB, C8orf88, SPATA31F1, SLC9A1, PJA2, TMEM127, DLGAP1, PRSS35, NRGN, NLRP12, PLEKHG4, PLEKHO2, TUBB6, APAF1, PMP2, RNASEL, NAPA, UQCC1, DMAC2, ZBTB4, LAMTOR5, PLXNB2, MUC4, PKD1, UBR5, SLC38A1, NEDD8-MDP1, AKT2, ZNF875, CLTCL1, RBP3, CIZ1, CHMP3, HEBP1, AP5B1, HHIPL1, PIN1, AP1S2, OCRL, TBC1D2B, SEC14L5, HTRA4, FREM2, S1PR4, SHISAL2A, MZB1, CGN, ETF1, PRSS2, BHLHE40, PRIM2, SLC27A4, KLK4, USP2, ZSCAN16, VSIR, AHNAK, PELI2, CNPY2, TIMM10, ATN1, FOXK1, IGIP, GBP4, MFAP4, TFCP2L1, SCN7A, ZBTB40, PPP1R3B, ST6GAL2, DOT1L, ZNF365, TNS1, MIGA2, LILRA2, SH3PXD2A, MIOS, TRPM2, URB1, KLHL14, DYDC2, OPA3, BACH1, STRADA, NUFIP2, ENPP7, ANXA4, DTWD2, ATP1A4, ADH1C, HOXB6, NUCB1, HSPB2, JUP, CXCL11, KAZN, ZBP1, GBP1, XKR8, BCL9L, ST7L, ADCY9, MAFK, CA1, KPTN, SLC52A3, PRG2, SLC44A1, NABP2, THEMIS2, CST9, EPB41L2, OAZ2, JUNB, RSAD1, TRIM4, CLTRN, SATL1, MAGIX, ADGRE3, SLC51A, SLC25A25, TREM1, PLAAT4, GIGYF2, LYNX1, MRPL2, SLC38A4, GDF6, PFKFB2, APOO, RAPGEF3, ARHGAP1, PLOD3, ZCCHC24, GLUD1, ZNF618, NANP, CD3E, MUSTN1, ZNF738, CRIP1, SOCS3, CDKL4, PODN, ALOX5AP, APOBEC3A, CDAN1, SULT2B1, WDR47, TMSB10, NUP35, H2BC15, LSS, PDZD7, PPP6R3, MRPL14, RAB26, NADK2, SFXN3, ATG7, TBC1D7, TEX38, PSMG2, KLHL36, NUMB, ZP1, PYGB, SLC25A30, POLDIP2, GHRL, DMRTB1, FDPS, PIP5K1C, DCTN1, RPS6KA1, WDFY2, IER3IP1, PDZD11, PIK3C2B, EEF2, VPS13B, CLDN4, TMEM196, SUGT1, GLIS2, FNDC4, ZNF32, KATNAL1, APOL4, RBM14-RBM4, JADE2, HMBS, HLA-B, MEF2A, LTK, ADAMTSL1, SH2D1A, MATN2, CNPPD1, LNPEP, C5orf15, TRAPPC3, RXFP1, ALG11, GRK7, FOS, ANKRD13A, ATF3, CUEDC1, BTN3A3, BLTP2, SERPINA10, PFN1, ANXA2, POU2AF2, STMP1, WNT11, AMOTL2, MCFD2, TMEM91, ZNF337, NOL7, FBXL20, IRF4, FBXO5, CD79A, CTSD, IPO11, CKAP2, UNC5C, PTPRU, SLC6A4, TMEM44, CDC7, CSNK1E, C2orf15, MBIP, RAB5C, INSYN2A, SSBP2, ARRDC2, SNAI1, NAAA, WDR41, TMEM242, POM121, BLCAP, M6PR, FLOT1, WDR86, CLN8, HERC1, ZDHHC8, SLC22A3, REPS2, PRSS16, FCRLA, SLC22A2, AKAP19, AP2A1, TAF11, ZNF574, ICOS, TAP1, MATK, URI1, MSLN, PCDHGA9, FHIP2B, GRIP1, SCN4B, TMEM45A, PPIP5K2, TRAPPC2, SELL, PSAP, CELSR1, PNRC1, LAMP1, FSCN2, PREB, SCAND1, KCNS1, MRS2, HIPK4, H2AC12, TENM3, AQP11, ZNF12, NDE1, NFIL3, SLC17A7, TFE3, ABHD2, SPRED3, RNF148, VAT1, RGL1, NUCB2, PITPNM1, SRL, LSR, NR4A1, FLNB, PDE1B, THOC1, HCFC2, FRMD8, CAST, FBXO27, TAX1BP3, ZNF676, GPR171, TCIRG1, LBX2, SP140, KLK3, LOXL4, ZFC3H1, SNIP1, TIMM23, PKNOX1, SIK2, MANF, ALOX15, CACYBP, RHBDL1, NPAS4, GBP5, ACYP1, LMTK3, PHETA1, APOBEC3C, LILRA5, VPS36, CRYAB, AFDN, EMP1, SWSAP1, PI3, GLRX5, LAMB2, EEIG1, KDM2A, MAP4K2, SH3BP2, CBFA2T2, CTXN2, GBF1, CLCN6, IGLON5, TIMM8B, CMC4, NBPF10, PRR12, KCTD7, ITGB5, ACAP1, NGFR, ZNF729, BATF2, ADCY7, LMOD1, HSBP1, CAT, MTX3, PGS1, LATS2, MRPS27, MYOM2, USP33, EP400, CACNB1, CSNK2B, MAPKBP1, ATP6V1B2, C2orf66, TBC1D22A, CST2, ZNF41, MPRIP, SERPINI2, STK25, SLC7A5, SNED1, BLOC1S6, FPR1, MTCL3, CRIM1, ADORA2B, GGT1, MACO1, GTF2F2, TSPAN9, ZFP36L1, LY9, RBMS3, TCTN3, AMZ1, TPM3, MT-ND4, ZNF711, EIF3L, COMMD4, ZFP36, RASL10A, KIF26B, EML2, PSMB9, SORCS2, CATSPER2, CGB7, MICU2, MTREX, TIAM1, TMEM43, PGLYRP1, OSMR, ZNF99, HDAC1, CPZ, PNPLA7, POLL, QSOX2, PLCD4, OGDHL, OSGIN2, LAMA2, FOXJ2, OR2I1, TRAK1, SHPRH, KMT2A, FOXO1, CSDC2, GMCL2, RPS6KA2, RBX1, EID3, SNX33, ANKS6, MBP, TRGC1, ALDOC, PC, C11orf42, LPCAT4, NOL4L, SLAMF7, ETV6, BFSP1, FAM227B, PHKG2, LY6H, SLC41A3, DCTN6, SSX1, PLCB3, ARNT, PPWD1, RAB11FIP5, UBR1, TM7SF3, BDKRB2, CRY1, SLC39A14, SLC48A1, KRTCAP3, KMT2C, ITGA3, SLC1A5, CAB39, SIGMAR1, TMC4, PSMA5, FAM120B, VGLL4, DVL1, ARB2A, WBP1L, PTTG1IP, PCF11, EBPL, MBOAT7, BPHL, SSTR1, TTC21B, CELA3B, PELO, RFX1, KATNA1, ALKBH8, AP3B1, ZNF726, RELL1, ASB2, WASF2, HSFX2, TGOLN2, FMO2, LIPI, PYHIN1, FOXI2, NR1D2, TNFSF11, FKBPL, IFNL4, ZNF846, APOA5, TBC1D25, MAP3K13, EXD2, HMGXB3, FRMPD1, DHRS9, DEMA1, TEX261, SHISAL1, MT-CO1, IFT54, TMEM248, PARP9, EPPIN-WFDC6, SLPI, MYO1D, PTCH1, NLRC5, XPC, ZNF831, BICRA, ZNF407, LPAR2, TRABD, TBPL1, SIPA1L2, OGN, ANAPC13, TGFBRAP1, LTA4H, DCTN4, PLA2R1, PTDSS2, RCE1, PIGS, TLR5, HPDL, NCOR2, UQCC2, NME1, ANXA6, KRT19, KIF5A, TIFAB, UTP14C, ICOSLG, DNAJC19, KCNT1, GPR37, LYPD6, RARRES1, ACSM3, ZMYM5, EIF4H, HSPG2, SVIL, NOTCH2NLA, TMCC1, NARS2, TNFRSF13B, ATP1A2, TMOD2, TMEM106C, NUMBL, SERTAD2, DHRS4L2, APOBEC3G, GRAMD4, CARD9, MRPS11, STKLD1, ASL, CCL19, SCX, CACNA2D4, HPF1, GMPR, STXBP6, BCL2L14, TMEM67, CFAP119, ZDHHC7, WDR36, NCBP3, ZHX3, TENT2, FBXO30, ANO9, LCA5L, TAB2, AUH, SPATA31H1, CXCL9, AP3D1, NCLN, PGP, PET100, MTA1, LIPM, CD274, INTS1, SRGAP3, AUTS2, ARHGAP19, BACH2, STMN3, SUPT5H, TEF, LMO7, ATP5MC1, SUSD3, CDCP1, SMG6, ZMYM2, MAGOHB, KLF13, CCR1, TMEM223, DIS3L2, C1QTNF1, C1QL3, AKAP11, ATP8B3, UBE2H, TBX21, EIF1, FSTL3, ST6GALNAC6, ZNF750, ERBB3, ZNF565, ELMOD3, CSRNP1, DNPH1, SLC8B1, GDPD3, FOXA2, IRF2BPL, WDR37, ITLN1, ARHGEF10L, MCL1, LPO, KNCN, WDR55, MAFF, SDF2L1, KCNG3, SRFBP1, GBGT1, TFB1M, SLC25A52, PPT1, TGFBR2, RAMP1, TIGIT, CENPQ, NCOA3, TRABD2B, MAP3K4, ANGPTL4, UCN2, BEGAIN, NDUFS8, MLLT6, CX3CR1, CPS1, DENND1A, IGFBP4, TMIGD3, NPIPB2, EPHA2, HS3ST3B1, ZNF585B, ARRDC3, SLC9B2
